Paper: PMC13632991
Gene lists read by software from the paper's tables and supplementary files (Rummagene). Names were converted to human gene symbols, whatever the organism studied; row order is not kept.

Column: v1.xml-Table_1-Sensitivity_analysis_of_thyroid_dysfunction_on_hypothyroidism; medi-105-e50951-s003.docx-0-Abbreviation
Genes (12): VEGFA, FGF19, TNFSF12, CCL8, CCL2, IL7, CCL19, CCL28, GDNF, TNFRSF9, IL18, HGF
